Paper: PMC12533355
Gene lists read by software from the paper's tables and supplementary files (Rummagene). Names were converted to human gene symbols, whatever the organism studied; row order is not kept.

Column: 13059_2025_3827_MOESM1_ESM.pdf-2-Gene_refGene
Genes (12): CD247, COG6, GLB1, IP6K1, LPP, MAPK4, RORA, SLC8A1, TEF, THEMIS, TLR1, ZDHHC18

Column: 13059_2025_3827_MOESM1_ESM.pdf-3-intronic
Genes (13): CEP68, EBF1, FTO, MYO9B, NAA38, PGPEP1, PRKCE, QTMAN, RGS7BP, SARDH, SMCO2, SOS2, STAG1

Column: 13059_2025_3827_MOESM1_ESM.pdf-7-Gene_refGene
Genes (13): BCAS3, CUL2, GSTO2, INPP5A, LPP, MSRA, NR1H3, OR4C5, PCNX2, PIP4K2B, SLC2A4, SLC4A10, WLS

Column: 13059_2025_3827_MOESM1_ESM.pdf-9-Gene_refGene
Genes (14): ADGRL2, ANAPC4, CCDC171, CDK11B, CELF1, CEP120, CPNE4, DAXX, ELAVL4, FHIT, MSRA, NRXN1, SKAP1, TEX10

Column: 13059_2025_3827_MOESM1_ESM.pdf-11-intronic
Genes (14): AKAP6, AP3B1, APOE, DLG2, ETS2, JMJD1C, MAGI2, MLN, NUP160, PRKD1, RGS17, SCAND3, SNX11, WNK1

Column: 13059_2025_3827_MOESM1_ESM.pdf-12-intronic
Genes (7): ASAP3, CTSS, ELF1, FARP2, MIDEAS, OPRL1, PACC1

Column: 13059_2025_3827_MOESM1_ESM.pdf-17-GLIS3
Genes (14): ABO, ANK1, ARAP1, BLOC1S2, GIPR, HMG20A, IDE, MTNR1B, PCGF3, PPARG, PTGFRN, TMPRSS6, UBE2E2, VSTM4

Column: 13059_2025_3827_MOESM1_ESM.pdf-18-intergenic
Genes (8): ARHGAP10, BPTF, FTO, KPNA2, MAP2K1, MAP2K7, OVOL1, SYN2

Column: 13059_2025_3827_MOESM1_ESM.pdf-19-Gene_refGene
Genes (15): AGER, ANO1, BNC2, BTD, CD247, HS6ST3, KLHL32, MAD1L1, NXPH4, PATJ, PDS5B, SCN2A, SGCZ, SPATS2L, VPS35L

Column: 13059_2025_3827_MOESM1_ESM.pdf-21-IGF2BP1_B4GALNT_2
Genes (20): AAGAB, ACVR1C, ANKH, ARHGAP42, FERMT2, KLHL42, MADD, MYO5B, NPEPPS, PPARG, RSRP1, SCAI, SGCD, SPSB1, STARD3, TNRC6A, TNXB, TTC6, ZBTB46, ZMIZ1

Column: 13059_2025_3827_MOESM1_ESM.pdf-22-intergenic
Genes (9): BRCA1, E2F7, HADHA, KDM4B, PDE3B, PLA2G12B, SMG6, SSBP3, ZNF486

Column: 13059_2025_3827_MOESM1_ESM.pdf-23-Gene_refGene; 13059_2025_3827_MOESM2_ESM.pdf-0-Gene_refGene
Genes (14): AGER, AGPAT1, COBLL1, HFE, KCNK3, NOTCH4, PHB1, PPT2, PRRC2A, PRRT1, RGL3, SKOR1, TNXB, UBE2Z

Column: 13059_2025_3827_MOESM1_ESM.pdf-24-Gene_refGene; 13059_2025_3827_MOESM2_ESM.pdf-1-Gene_refGene
Genes (11): AGER, AGPAT1, GIP, HFE, KCNK3, NOTCH4, PHB1, PRRT1, SH2B3, TNXB, UBE2Z
